Paper: PMC9673118
Source: Rummagene, which extracts columns of genes from supplementary tables. Genes are given as human symbols even where the study used another organism, and not in the table's order.

Column: mmc12.docx-0-Gene
Genes (5): AGXT HK2 MKI67 PFKFB3 SLC2A1
